Paper: PMC13598555
Gene lists read by software from the paper's tables and supplementary files (Rummagene). Names were converted to human gene symbols, whatever the organism studied; row order is not kept.

Column: v1.xml-Table_1-Unnamed_0
Genes (5): PIK3CA, ARID1A, PTEN, KRAS, CTNNB1
